Paper: PMC7729128
Source: Rummagene, which extracts columns of genes from supplementary tables. Genes are given as human symbols even where the study used another organism, and not in the table's order.

Column: fonc-10-581007.nxml--Target
Genes (13): ADM, ANG, CCND1, COL18A1, EFNA3, EGR1, HGS, HOXD10, IRS1, MMP2, SOCS5, THBS1, VEGFA
